Paper: PMC12835595 (part 4 of 5)
Gene lists read by software from the paper's tables and supplementary files (Rummagene). Names were converted to human gene symbols, whatever the organism studied; row order is not kept.

Column: BNEO_NEO-2025-000734-mmc6.xlsx-ST5d_Cohort_II_DMG-AASS
Genes (2187): ARHGAP36, PHOX2A, BCR, RARRES1, MGMT, TMEM88, ZNF449, CCNP, FOXD4L1, LOXL2, NTRK2, KCNJ6, TTC22, ADRA1A, SCARF2, EZR, HHIPL1, OXT, NEUROD1, TRIP6, GSX1, PDZRN3, EXD1, CA3, YIPF6, ZNF154, ARSA, RAB11FIP5, DNER, FAM169A, FAM171A1, POU3F4, RNF180, ZNF835, SP8, ROBO3, SNRPN, DIO3, PDK4, TFAP2C, SYNGR3, RIN2, HOXD9, RSPO1, BNC1, ACHE, SLC45A1, MAPK8IP1, OPRK1, CRB3, TLX2, GAL, ATP10A, KRT83, HSPA4L, SYT2, FERD3L, SLC18A2, RBP1, KCNIP3, EPHX2, ADAM8, TCEAL6, GRB7, NDRG4, TMEM98, UCHL1, ZNF483, FGF4, PGF, MOCS1, NR2F2, DGKK, IMPACT, AP2A2, ATP4B, CPE, MYO1C, DRGX, KCNMA1, TAS1R3, ZNF418, CXCL1, HTRA1, OXTR, EPOR, MSX2, GALNT9, SOST, INS, KRT72, ADRA1B, GRB14, C19orf33, SH3BP2, GPR6, SERPINB9, SKOR1, STK25, CALCR, FLNC, TMEM204, TMEM132D, TSPYL5, MAGI2, TAFA4, GABRB3, SHROOM1, CPLX2, LGALS8, C1orf141, ECE1, RAB19, GTF2A1L, ADRA2C, ARHGDIG, SACK1B, SHH, QPCT, RGN, SORCS1, NGB, PNPLA1, ABCC8, DAPK2, SPOCK1, PHF20, VSX2, EPPK1, ITGA8, ADAMTS20, TCP11, ENO2, C17orf100, KCNA3, DPYSL3, PCSK1N, CCBE1, CAMTA1, IL13RA1, DIP2C, ZNF662, CDK20, MSLN, RND2, DAB1, ADCYAP1, SRRM4, TBL1Y, LRIG3, GNMT, SHANK1, DAPK1, ARRDC2, CDK5R1, LRAT, QRFPR, RRAD, FOXC2, ST6GALNAC4, LBX2, CACNG8, EGFL6, MAP7, EPHA1, CPNE6, PER3, OVCA2, C3orf70, HS3ST3A1, SLC6A1, CACNG3, HTR4, EXOC3L2, B3GNT7, GJD2, LHFPL4, TMEM176B, CELSR3, SLC7A10, C1QL1, ARNT2, DNAH11, HSPB6, SPHKAP, SYCP2, CD200, SLC6A3, POMC, GSTM5, C12orf42, DPEP3, ANKRD30B, ZFP37, SNX22, RYR2, FOXD3, BCL11B, EFS, LDLR, CSPG4, PSAT1, DES, WNT3A, ALS2CL, GPR4, PAX6, GRP, NINL, GPR173, CCDC78, ADAMTS19, CERKL, MOGAT1, DCC, DNAH10, PM20D1, GAL3ST1, NLGN3, IRF6, ZNF502, DNASE1L1, ZNF354C, CBLC, ST8SIA2, LYPD1, RUFY1, ANKRD53, GCHFR, DKKL1, UBXN10, XKR6, RNF208, AKR7L, BDKRB2, GDF15, FGF5, SMOC2, ZFP3, MEST, BHMT2, KIAA1614, TMSB15A, SPSB1, GREB1L, ARHGAP8, C8orf48, C10orf53, RYR1, CASK, RAMP3, ARC, POLE2, SYN2, CYB561, SPIRE2, ASS1, SLC35F1, CDH20, SLC4A8, FN3K, AURKC, LY6H, GSX2, MYF5, HPRT1, APC2, PFN3, NUP210, TMEM171, PPP2R2C, MYEF2, SLC35F4, DOCK1, ADM2, H3C3, HMX2, GPR68, LRRC2, RASD2, AKR1E2, MCOLN3, SLC6A8, NIPAL4, SLC22A31, CITED1, HORMAD2, KCNK12, KCNC1, CDC50B, APCDD1L, ONECUT1, TRIM46, FUT9, LY6E, ZNF667, USH1C, ZPBP, MLF1, LEPR, CDX4, EFHD1, IQSEC1, CDKN2B, PLXDC1, TLX3, KLHL30, PRR23B, UTF1, NSUN4, NAP1L2, MAFF, PCDHB15, ADAM12, BMPR1A, SCT, CLEC2L, GYG2, FSD1, LRRC26, OTOF, SKAP1, DTX1, IRX2, TNFSF12, CHAT, HTR6, GPR25, ZIM2, PLAC9, SACK1D, SLC32A1, SHC2, AJAP1, RASIP1, KDM2B, ECHDC3, IRF4, GAS2L2, LMOD1, GJA4, TLX1, MICB, WSCD1, CTSH, SRC, NPAS2, B3GAT1, GDAP1L1, WFDC2, ZCCHC18, STEAP1, GCM2, TACR3, NECAB1, BMP8B, FASTK, CAPG, TOX3, TMEM151A, NOC2L, PDX1, KLF2, TJP1, HOATZ, DPM2, KCNV1, GIMAP8, FGF3, SYN3, CLCNKB, DRD1, CHAD, ZNF626, PLEKHG4, FAM135B, OSCAR, AGPAT2, ZNF879, FAM78B, RHOBTB1, PTPRG, ZFP57, TUBA8, UGGT2, ALDH1A2, POU2F3, PABPC3, MLNR, BARX2, CDH1, EMX2, SMTNL2, DLK1, GLRA3, ASTN2, NID2, MFSD2A, ALDOC, TNK1, TCERG1L, SLC46A2, SLC26A5, GCOM1, CABYR, LTBP3, NPM2, NRN1, MATK, DMRTA1, TMEM278, ALKBH7, PALM2AKAP2, BAALC, ATP8B1, NOTUM, KCTD8, GPR39, PPP4R4, ZNF513, ISM1, PARP3, SYT3, SORCS3, FRG1, CYP2E1, OPLAH, GLRA1, SOX3, COL4A3, RASL11B, LMTK1, ARFGAP1, VAT1L, ZMAT4, ARTN, RETN, GAB4, OSCP1, PDE8A, COL6A2, CA12, HNF1B, COX6B2, IFITM10, PTPRN, TIGD7, UCN, GABRG3, WTIP, RASL12, SLC22A23, ACYP1, RFX6, SLITRK4, RUNX1T1, ZNF486, EPB41L1, PRPH, ERN2, KALRN, LIPG, TYMP, TPTE, CYS1, TERT, OSMR, NALCN, LRRC14B, COL9A2, MRAP2, TSPAN11, PTPN5, INS-IGF2, TNFRSF18, PLAAT5, JSRP1, MEOX2, C2CD4C, PABPC5, ALOX15B, GLB1L2, DMRTA2, POM121L2, EMX1, SHCBP1L, ELANE, ASCL1, THSD7B, RHCG, HSPB8, DLGAP2, IZUMO1, IGF2BP1, PLAAT3, OBSCN, NTSR2, MIER2, HSPA2, BMPER, ARSI, B3GALT4, CASR, SLC2A4RG, ASXL3, RSPO4, ZNF214, ZMYND8, KCNG3, HMGB3, PCDH20, LDHAL6A, HS3ST4, ZFR2, CES4A, ETV1, ADAMTS9, CHDH, INHBB, FEZF2, ARFGAP3, GRM4, MMP23B, DLEU7, PCDHAC1, CWH43, ACTA1, RTKN, ADAMTS15, ZFP2, GRIK3, AGBL4, PGM3, GUCY1A2, SLC10A3, STMN1, KLRG2, ST6GAL2, ZNF804B, CHST13, OGDHL, MT1A, ZNF135, RHBDD1, PGLYRP1, KCNA4, COL6A5, KCP, FUCA1, VSTM2B, ACTL6B, SLC7A5, PXDN, PARVA, CDO1, PTGDS, KCNN3, DOCK11, COMP, RNF157, AMT, SULT4A1, TBX3, PLD5, GNG13, KLF11, TTC39A, GDI1, FOXB1, ADAMTSL5, TUSC1, TLCD5, RNF175, PEAR1, LRRC4B, PKHD1L1, ZNF565, PKDREJ, ACSL6, SLFN13, SEMA5A, PCDHGA5, PRKG2, FAM114A1, SLC7A3, PLEK2, DOK7, EFCAB10, ABCB4, KLC3, COBL, NUP62CL, VAX1, RSPO2, VSTM4, MARCHF11, PCDH19, SYN1, HOXC13, PNPLA3, ASAP3, LMF1, GPR143, KCNK13, RBM46, FLNA, ERAS, FNDC1, KDR, ACTN2, SOX11, FGFR2, ACAN, FOXF1, B4GALNT2, KCNH7, NRIP3, SRPK3, FBLN1, SEMA6D, IL17C, CYP2W1, CACNG6, NPY5R, TGFBI, PRAF2, LIMS2, KRTAP10-6, SMG5, EPO, RASGRF2, TTC9B, RAB33A, SLC6A5, GJB6, SPTB, HMGCLL1, B4GALNT4, TBX4, ZNF880, KLHL29, ADARB2, SGK1, NIBAN3, RGL3, HBQ1, COL25A1, HOOK1, NXT2, NR5A2, THBS4, HTRA4, CHRNB2, BGLAP, KCNIP2, SLC38A1, SVEP1, LBX1, CX3CL1, PID1, FOXE1, CRYBA2, S1PR5, SYNPO2L, FGF2, MAPK8IP2, ZSCAN1, PNPLA2, TNFSF11, ARL5C, MIPOL1, BGN, GRIA4, GALR2, EID3, HOXC6, CD81, STEAP1B, HR, SATB2, SOX15, SLC2A6, IRF8, FSTL3, CLDN1, ATP6V1C2, EVX1, NALF1, NKX6-2, LINGO3, ECRG4, NPBWR1, CELF6, NKX2-8, ZNF606, TRHDE, PCDHA4, TBX5, PTGIS, CDX1, C1QTNF8, FAM110B, CAMK2D, DLX4, SST, IL15, PITX3, FAM184B, SOX7, PRRX1, TMEM61, FMNL3, ZSWIM2, CXCL12, GNGT2, KCND3, KIF26A, BEST2, MACF1, SCUBE3, DPYS, AGAP1, TRIM29, ZNF300, OTOP1, TMEM215, HLA-DPA1, GRM8, EYA2, ZNF239, NPAS4, GRTP1, TBX2, SLC6A7, TCF21, GRIK1, LHX8, DLGAP1, TMPRSS2, SLC16A11, MYF6, SACK1H, NME3, MYH14, CNPY2, BEX2, LEP, CEP15, KLF14, OLFM1, SHC4, CFAP251, MICA, SIX2, CAMK2N1, CHRD, KLHL31, IRAK1, SDC3, ANKRD30BL, ARHGEF3, NOVA1, PTF1A, LUZP2, LHCGR, TPPP3, CCKBR, GPM6B, FAM3A, CHRDL2, KCNH1, SLC17A7, FAT1, ABCG4, MYOCD, IZUMO2, GLUD2, WFIKKN1, DPPA5, BEGAIN, ZNF75A, HES5, SUSD5, SEL1L3, TSPAN15, CYP26B1, PAX1, MXRA5, PTPRR, ASTN1, ELMO3, ZNF599, RGS6, MAL2, PIEZO2, TACC2, TJP3, SLC22A3, CELF5, ATG4A, PLCXD3, MPDZ, BMP8A, CDH3, CHP2, ANGPTL2, GAL3ST3, HOXB13, ZNF280D, KCNK4, NEUROG1, ZNF19, DKK1, ENOSF1, NPR1, MTNR1A, AIRE, PYY, PCDHA5, SFMBT1, MARVELD3, CFAP95, TNS3, EPHA5, COL5A1, PTGES, EIF4E1B, TMEM190, UNCX, PRR18, EMILIN3, CBLN1, PCDHGA10, TWIST2, SCRT1, SNX7, ILDR1, NR0B1, SHISA4, MORC4, CYP4X1, MAGEL2, P2RX2, WNT9B, AHCY, LGI2, PAOX, UPB1, IRS1, DOK6, KIAA1755, PITPNM3, ENG, KCNJ3, SYT10, TIAM1, FOXA3, HAP1, CNKSR2, IFFO1, IHH, PLK5, JAM3, KCNH6, DHX40, PCDHA7, CPAMD8, FZD10, THAP10, HS3ST2, NXNL2, ASB16, FAT4, SPAG6, TBC1D30, CHRNA4, PPP1R3C, PHYHIPL, MAL, MLX, MAPK4, RPL39L, CARD10, CDH15, WNK2, CLDN10, CHGA, GBX2, PHF21B, GNAO1, SGSH, RAET1L, ALX3, EIF4E3, LRRC15, SYNE1, DOCK9, DNASE1L2, COL18A1, SNCB, WNT2, GULP1, SPMIP5, DEF8, SUSD3, CDH11, GALR1, GHSR, ESRP2, HTR1A, KIAA1210, FHOD3, FZD9, MESP2, FOXL2, ESRRG, HECW1, BTG3, GPD1, NECAB2, SNURF, ENTPD2, ASAP1, POU4F2, GRM6, PNMA3, CYP7B1, LGALS1, PPP1R14A, CMTM2, WWC1, ENO4, MAFB, MOS, ADRA1D, PTPRN2, SYNC, SLC25A23, HOXD8, C7orf57, SYT6, PROKR2, MEI1, PCDHGC4, CALML4, ZIC3, L1CAM, BEX4, CYB5R1, UGT3A2, HOXD1, HLF, NMNAT2, KRT19, SRMS, EPHA10, MMD2, EEF1A2, S100A10, CPLX1, ACSF2, PLIN5, TMIE, EMILIN1, LRRC71, ARSJ, KRT18, POM121L12, HOXD12, DENND2A, ATOH8, COL13A1, SLC15A1, BHLHA9, ANKRD33, PRSS50, APOB, CA4, PCDHA6, EVC, KCNH3, MAEA, EPS8L1, CIMIP1, ELN, GPR101, ATP9A, AFAP1, ADAMTS16, PCDHAC2, DRD2, PCDHA1, CARNS1, BAD, SNTG2, NXPH1, CRYGD, LRRC38, CPXM2, L1TD1, PKDCC, HMX1, GPR158, VSX1, SP9, FGD1, FAM50B, FAAH, ZNF385B, DSG2, TMEM200B, GRM7, FOXR1, CCDC166, KLHL1, SMIM43, TBC1D25, ZNF185, DMRT3, SH3KBP1, STAC, CCDC160, SCML1, ARHGEF4, BOK, DRD5, PTCH1, TMEM229A, PIK3R5, RADIL, GREM2, RNF207, SLC35B3, ABCB6, RASSF10, PRKCH, PRDM14, ZMYND10, MED31, CACNA1B, SSTR4, TRPC6, PTPN3, CPZ, BAG3, CCDC85C, NPY, PTH2R, TNFRSF8, WNK3, SLC25A2, MYOD1, RSPH9, SLC6A20, SLC22A16, SIX1, AKR1B15, ARSD, KIF5A, SERP2, GPRASP2, MEGF10, DUSP8, WNK4, MRGPRE, SP5, MIXL1, MARVELD2, SEC31B, SLC44A5, H2AC25, GSC2, RNF223, FUNDC2, FOXA2, FEZ1, MKRN3, RENBP, CAV2, SLC7A14, TUBB2B, GUCY2D, ATP6AP2, HS3ST6, SLC7A4, RTBDN, GLTPD2, CRTAC1, PCLO, MFSD2B, GPR62, DDIT4L, C1QL2, ELAVL3, KRT7, CFAP92, ADAMTS1, AFAP1L2, DCAF12L1, KCTD11, NKX2-1, NUAK1, CLIP3, DSCAML1, ATOH1, SOX14, ELOVL4, FBXL16, ERRFI1, ST8SIA1, TBX15, CPT1C, ENTREP2, MYO5B, ESR1, FKBP4, CYB5R2, NKX2-2, MPDU1, ZNF232, FRMD5, PLAAT1, SSR4, CLCN4, OVOL2, ZNF90, DLL3, MSC, EFEMP1, INSRR, PADI2, RIMBP2, NOTO, CPNE9, MAP7D2, BOLA1, CDHR1, ZNF541, JPH3, COL12A1, CBS, GABRA2, DYNLT5, CES2, ZNF205, FOXB2, RIC3, IDH3G, ADCY5, ID4, MLXIPL, GLS2, FGF10, POU2AF1, PRTFDC1, IGLON5, SLC24A4, CST6, ADAM32, VENTX, ZNF208, C11orf87, LYPD3, CKM, SGCB, PCSK6, COL9A3, WDR13, SHISA2, KIF12, NPB, PENK, CAND2, G0S2, FRAS1, ACTN3, NELL1, NKAIN4, CCNI2, CKMT2, SLC25A5, DRC11, SHE, ZSCAN18, PLBD1, GPR78, PPL, SDR42E1, ACOXL, HTR1E, TFAP2A, FAIM2, CERS2, DPH1, ALDH1L1, SRD5A2, WNT2B, TAF8, CDH7, RARRES2, TTC12, PLLP, PEG3, PTGER3, PRDX2, HCN1, HSPA12A, NKX2-4, ST6GALNAC5, CYYR1, CRHR1, HAS1, GRIN3A, ACOT12, ALDH1A3, PABPC4L, FAM174C, DIXDC1, LRFN2, CPEB1, TMEM185B, ENTPD3, MUC6, ANKRD63, OSBPL10, NAP1L3, CBLN4, PRLHR, MDGA2, HOXA6, KCNH5, IGSF21, DGKE, ERBB2, GRM1, NOVA2, SLC13A5, RPSA2, METRNL, GPR26, KDELR3, TAGLN3, TRPV4, TMC7, EPHX3, MRAS, PRKD1, GAPDHS, PAH, ZNF41, HDAC10, IRX1, MAD2L2, TRPC4, HSPB2, PRRG1, ZNF578, CD164L2, TFAP2E, OCA2, SLC35G1, TRIM67, HOXC12, TBX20, MAPK15, GABBR2, FBN3, MGA, SYT14, VSTM2L, CCDC81, KCTD7, MYO3A, TRIL, NES, SYT9, FSTL4, ARHGEF25, NALF2, CLEC14A, TM6SF2, MSI1, MMP14, SHISA9, FAM110C, ST14, ASCL2, ADORA1, ZNF98, GRIK4, ASPG, ZNF415, NDNF, ROR2, OTOP3, ARHGEF10, SPAG16, HOXA5, TM7SF2, BHLHE23, CD8B, SEPTIN10, SPINT1, SH3GL2, CADM1, SLC6A11, JAKMIP1, WDR45, ARHGAP44, SLC5A7, NPTX2, KLK7, SSTR5, CSMD1, ESRP1, SOX9, ERBB4, MANEAL, IL1RAPL2, ARMCX5-GPRASP2, NHSL2, PLCH2, DAAM2, PHKA2, ANO9, PTPRT, TAC1, TCF20, CEND1, LHX3, RIPK4, PTPN18, CD4, COL16A1, MAP6D1, CABP7, TRIM65, HES3, SPA17, RHOB, GZMM, VAX2, ZAR1, TSSK3, FAM43B, CLDN6, IL17REL, SIAH3, ZBTB38, DOK5, CILP2, GDA, SUV39H1, DYNLT3, DUSP22, ZNF229, KCNG1, STARD8, KCND2, GPR83, CPLX3, C1orf87, HCN2, FBXO27, FOXD4, APLN, BMP2, DSC2, CLMP, ITIH5, PTCHD3, LHX5, CHRM2, ZNF875, SLC19A3, FAM199X, ARX, UNC79, BCL2L10, KIAA0040, PKIA, SALL4, CACNA1A, SALL3, ARL10, SSTR2, EN2, ZNF287, PTGR1, PCDH17, BARX1, EPHB3, EYA1, POU4F3, ERC2, CNTN2, NKAIN3, HPCAL4, ERG, GABRQ, EFEMP2, GLP1R, SACK1F, NRTN, KCNK1, LSR, SNX9, PALM3, GRIN2C, SLC38A11, EOMES, SGPP2, ELMOD1, PMM1, ZPBP2, NPEPL1, FOXA1, SNAI2, PTGDR, KATNAL2, SFRP2, BCAP31, SCUBE1, PRDM12, MAFA, TDRD10, PAX2, IGFBP3, LAMC2, SLC9A3, CIDEB, GATA4, PTPRZ1, MRGPRG, WFS1, SLC12A5, UNC5A, C17orf107, PLXNA3, DPYSL5, PTPRK, RASGRF1, PCP4L1, CRLF1, B3GNT9, NR3C2, SECTM1, XK, VASN, PROP1, NAGS, LHX2, CRIP1, ZNF729, PSCA, SIM2, FLT4, SLC30A2, LCN8, SPTBN4, RBPJL, LRATD1, ACRBP, KCNB1, REC8, HPCA, FSTL1, CAMK1, ALK, RCOR2, ENTREP3, RPRM, PLEKHG4B, GREM1, CACNA1H, GTF3A, SLC6A19, GRHL2, SLC26A4, SCUBE2, BTBD17, NHLRC1, GDF6, TMEM132E, ICA1, PSD2, ABCA3, GDF1, GRM2, CBX7, ETV7, GLB1L3, TSHR, TSPEAR, TDRD9, CERS1, DUOX1, MRGPRF, FXYD7, FLT1, CTTNBP2, ACTL9, RPS6KA6, CNN3, CDC42EP1, ZYG11A, GBGT1, C14orf132, SERTAD4, C10orf95, TTYH1, NPFFR1, RAB36, VSTM2A, ISL2, GLDC, H2BC14, GLT1D1, ORAI2, CCDC68, LDOC1, KLHL34, WNT16, PRDM9, ATP8A2, SGCE, CD7, LAMA2, CHST3, OXCT2, PCDHB2, GSN, PTH2, LRRC49, XIAP, HS3ST1, CPNE7, ZIC5, HOXC4, DOC2B, IL17RB, BEX1, GABRA5, SYBU, NPHS2, ABHD12B, PCDHGA3, TCEAL2, COX19, PRTG, WNT10A, RNF112, SLC12A8, MAP3K15, FOXL1, VGF, H3C8, NT5E, KCNQ2, SFRP1, TMEM179, SLC5A8, PAX3, FBXO39, MKX, SNAPC2, PDLIM3, GPR50, FAM24B, PRMT8, SOX21, MOXD1, ADAMTS17, ZNF718, BRME1, CYGB, ZNF555, CXCL14, GATA5, PRDM8, DSCAM, SRPX, GPR135, PKP1, TBPL2, HOXA4, SLC6A17, BTG4, BMP4, MCAM, CADPS, BMP3, GPC3, SLITRK2, GRID1, FOXF2, NR2E1, RGS11, ADCY1, WNT6, ADORA2B, SOX17, PSMD10, COX7A1, GJB3, PRDM5, GIPC2, IL2RA, PGS1, ADRB3, CGB2, CERS3, EFNA2, ZNF534, TBC1D14, ADRA2B, RDH8, SLC6A15, PLEKHH2, CDKL4, NFIX, SALL1, VARS2, PHYHD1, FZD6, ANKRD34C, WDR38, ARF5, RNF212, NRK, PEX5L, ZG16B, EPB41L4A, ALOX15, PRRX2, PPAN-P2RY11, ST8SIA3, PLCD1, P2RY2, TEKT3, PTCHD1, DNAJB14, DLX5, PHYHIP, ARL4C, TNFAIP8, CKB, ZNF528, ZNF518B, STAC2, PRIMA1, HTR1B, COL4A4, KCNB2, GPRC5B, BRF1, DSC3, IRS4, TET3, FREY1, KCNK10, KCNJ8, RBMXL2, ARHGAP6, SLC1A2, PIWIL1, TNFRSF6B, CNTFR, ARL9, SPESP1, AIFM2, PARD3B, RELN, PRR23A, CIMIP5, SLIT3, RGS22, S1PR3, CDC14B, DMRT2, CD248, MTMR7, PRSS21, CALD1, CLDN7, PTGFR, AZU1, ADCY8, COL24A1, UPK3A, HOXC9, HTATSF1, PAX7, RPP25, AMN, TEAD1, MAGI1, DPYSL4, FAM20C, TEKT2, AGRN, FBXO17, COL8A2, SLC44A2, GTSF1, CIMAP1D, KNDC1, GABRE, RAC3, MST1R, OXGR1, QNG1, ARHGAP39, PTPRS, HPDL, MADCAM1, PNMA2, PPFIA2, PCDHGA7, SLC6A4, STC2, CNIH3, TFPI2, TMEM238, TPM2, SYNDIG1, MTNR1B, SLC25A48, MNX1, HAS3, WDR86, VWA2, NLRP14, FGF19, RYR3, FXYD1, CYB561D2, DMGDH, STEAP4, HOXD11, PSMA8, PLA2G7, SLC26A8, SLC18A3, EML2, PCDHGA1, KIF1A, BIN2, FIGLA, C14orf39, NCCRP1, COL4A2, CXCL5, EPHA8, NXPH2, IRX4, AGT, PRKG1, CNPY1, SCN1B, TMEM63C, NEFL, SYT13, GRIK2, RTEL1, LRRTM1, SLC26A11, KCNK3, VGLL2, CELF4, GPX1, NTM, PRUNE2, FOXQ1, GRIN1, ONECUT3, CCNA1, CCDC74B, SOX18, NSUN7, FAM110A, CRMP1, MMP25, RHPN2, LRRC24, ECT2L, LGR6, FAM163B, CTSA, GALNTL6, SNX31, CC2D1A, HAND1, TMEM26, CTRB2, ZNF695, HSF4, ZNF385D, SCNN1B, UNC80, PRDM6, TMEM54, PARD6G, WNT7A, RPS6KA3, ALOX12, PAPOLB, HIC1, MYL9, GCGR, PAPLN, SLC16A12, TEKT4, TMEM200C, GARIN5B, CLDN3, CCDC39, GRIA2, UBE2C, CDH6, TRANK1, GPR37, PAX9, EDNRA, SRPRB, DBX2, RHOD, KLK6, CUX2, FAM149A, RAI2, SLC25A21, ISL1, RSPH6A, SGSM1, HMX3, STK3, PLOD2, ANKRD34B, CHST9, SCN3B, FAM163A, HOXC11, CCDC110, GPC4, PCDHGA12, PDZD2, LMX1B, RBP7, PODXL2, HSBP1L1, TMPRSS12, KCNIP4, ANKRD45, ZNF860, FOXO3, NPNT, SIX6, TCF15, ACSS3, EHD3, FSIP2, CCDC8, SYT12, RORA, SYNM, CDH2, ABCD1, ARPIN-AP3S2, ME1, SCNN1G, ONECUT2, NOL4, ZNF454, PANX2, TF, FREM2, ZNF732, MAOB, BOLL, NETO1, PRLR, LOXL1, CPNE5, WNT5A, VWC2, KCNC3, IL20RA, CHST8, ADAM11, LMX1A, DUOXA1, GP1BA, PPP1R3F, NUDT10, FHAD1, TMEM121, TMEM235, HLA-DMB, TELO2, HOXB8, SHC3, COL15A1, THPO, WWC3, ISM2, PTH1R, LRRC8E, ADCY4, HTATIP2, FBXO41, TRIM32, KLHL17, NID1, TTBK1, DUSP9, LRCH2, CRIP3, THBS2, JPH2, AMZ1, GFPT2, AQP1, NCAN, TASOR, CLDN23, BEAN1, CELSR1, UNC13A, TBXA2R, ADAMTS18, CRYAA, PCDH7, LAD1, PDE10A, CMYA5, CLIC6, FADS6, NKX2-5, KLF15, FGF22, C1orf94, G6PD, FKBP10, PHKG1, ANO5, PRTN3, KCNT2, EOLA2, EPCAM, KLF8, RGS7, KBTBD13, LILRB4, HSF5, KCNT1, ECE2, XKR4, CHRDL1, CHRNA3, ULK2, KCNA7, CTNND2, COL1A1, PRR23C, PRDX4, DRD4, NPPB, SIX4, FOXI2, ZIC2, ABLIM2, TCL1A, WNT3, CACNA2D3, MCOLN2, OVOL1, TCEA3, SLC25A25, TRIM47, MEF2B, HOXD10, IGSF3, C12orf56, CACNA2D1, DGKI, DACT2, DLX3, DPP6, CCDC50, TMEM132C, CHODL, HBM, DGAT2, MT1H, CTF1, TRIM61, INSM2, DPEP1, TCF24, SLC30A10, FOXE3, NEUROD2, NKX2-6, HCN4, TMEM47, CYP26C1, KIRREL3, EGR2, SLC27A3, ANKRD9, PON3, RANBP17, GRIN2A, DNASE2, LYNX1, COL4A1, TUSC3, PAPSS2, ZFP82, MARCKSL1, TMEM150B, TMEM181, ZNF597, IRX6, FRMPD4, GPRASP1, RIMS2, GDNF, TNFSF12-TNFSF13, NKX3-2, CLVS2, PCSK2, SPON2, PCDHGB5, ESX1, RIMS4, DEGS2, CRABP1, CLDN15, EPB41L3, NTSR1, TRAM1L1, NHERF2, TTC23L, ACP5, SPACA1, PAX8, GNA14, SORCS2, SOHLH1, TUB, TNNI3, OPHN1, EDN3, EYA4, GAS2L1, ADAMTSL3, SHISA6, MAPDA, RXRG, VAMP5, JMJD8, NKX1-2, KLK13, AGAP3, FAM3B, PITX1, FRMD3, MFSD6L, STX1A, PCDHGB2, PDZD4, KCNJ12, GAD2, DNAJB5, PDLIM4, HOXD3, CALCB, JAKMIP3, LY6K, PNPLA5, PRKAA2, PLEKHD1, ADCYAP1R1, HES2, AFAP1L1, NRP2, PCDHGB6, C3orf52, MEX3D, MAP1LC3A, COL1A2, RIPPLY2, GPR139, RASEF, PSKH2, NKX6-1, OLIG2, DCAF12L2, BCL9L, FBLL1, ZNF99, LHFPL3, OTP, RAX, KCNC2, POU3F1, GDF10, KCNS2, C3orf62, MTM1, FSCN2, BMP7, MCC, CDK5R2, DDX25, SCTR, PCSK9, HOXC10, FGF13, KCNF1, KCNA5, ANK1, NGF, NEFH, ZDBF2, ARHGAP22, TACSTD2, ZNF544, SOX1, MTX3, UCK1, UBE2A, GABRD, CDCP1, AQP5, SLC9A7, CYP24A1, PCDHA8, RAPGEFL1, KCNK2, ACTC1, DBX1, LTK, ATF7IP2, PDE1C, ST8SIA5, FRZB, AMDHD2, CDC42BPB, C1QC, LAMA1, DIRAS1, EN1, PRKCZ, KIF17, CADM3, PCDHGA9, ECEL1, TRPM3, YBX2, SNAP91, IHO1, SHROOM2, SEMA3B, FLRT2, DHH, ZNF717, SOX8, ALPL, CR1L, ADAMTSL4, CNN1, PTK6, IGSF9B, MLPH, SCML2, EPS8L2, NPY2R, BSX, AKR7A3, ZFHX4, ZFP42, RARA, FDFT1, FOXG1

Column: BNEO_NEO-2025-000734-mmc6.xlsx-ST5e_Cohort_I_DEG_overlap_DMG-GLUD2
Genes (417): TTC12, SGK1, RYR3, GLB1L2, CAMK1, PKIA, G6PD, TBXA2R, STEAP4, IL13RA1, HMGB3, SLC4A8, ECE2, TCL1A, SYNM, EPHX2, POU2AF1, DOCK11, MID1IP1, CMTM2, CALML4, AGAP3, PKHD1L1, OPHN1, ARL4C, PRSS21, NUDT11, CLCN4, THRB, RHOB, IGLON5, FZD6, TNFSF12, ACY3, LILRB4, IRF6, FGR, NKX2-3, FOXO3, ARHGAP22, HLF, DGKA, LAMB2, ALOX12, ULK2, XK, PRDX2, GJB6, GPRASP3, TUSC1, NEFL, PTPRS, GLS2, CRYGD, HOOK1, FBXL16, EMILIN1, TMTC1, TRPM2, SHROOM4, CRHBP, MYO1C, ARTN, NSUN7, FUT7, SECTM1, EFNB1, COL1A2, NR3C2, SLC25A23, COL6A2, ZNF154, PRRG1, GALR2, S1PR5, WASF3, XKR8, UPK3A, PNMA3, IGFBP3, ADAMTSL4, MMP14, SDR42E1, SOX18, TCEAL1, ZNF354C, PLXDC1, CD177, YIPF6, ARHGAP6, PAX6, SCHIP1, HTRA3, CNN3, CCDC50, IRAG1, EREG, H2AC25, TNNI2, EPHA1, ATP6AP2, KCTD11, CPNE8, PER3, ZSCAN18, TYMP, TTC22, DNAJB5, CD8B, LINGO3, DRC4, KCNC3, IGSF3, CXCL1, L3MBTL4, PARD3B, EPS8L1, TRPV4, BCL9L, TERT, SRC, PLOD2, FSTL3, CR1L, ABCB6, ZNF287, MGA, DYNLT3, SLC9A7, PODXL2, ARHGEF3, LSR, TMEM150B, PLEK2, CTF1, SGSH, MAFB, MMP25, PCDHGA12, TIAM1, SLC25A21, CAMKV, MAP1LC3A, MFSD2A, NEFH, PALM, CNKSR2, TDRD9, RNF208, AMT, CACNA2D3, FUNDC2, DPYSL3, ZDBF2, VEGFB, MPP1, CXCL5, MTMR7, PGLYRP1, ELN, TJP3, SLC6A8, CYGB, ANO9, ECHDC3, ZNF208, DMPK, SARM1, NDUFA1, PLEKHG4, PGF, HOXA6, CELF6, NFIX, RORA, EGLN3, MOSPD1, CHRDL1, BAG3, DNASE2, HPDL, POLE2, PEAR1, ADCY1, SEL1L3, DEGS2, JAM3, RPL39L, PCSK1N, CADM1, CHAD, SORCS2, RAB43, EPPK1, COL9A2, EML2, STARD8, DPF1, FAT4, LDOC1, PLBD1, ST6GAL2, DSC2, PPP1R14A, CLDN15, ASCL2, NHSL2, PRAF2, CARD11, RPS6KA3, PLCD1, MEI1, GZMM, LTA, RIN2, HSF4, BCR, SACK1F, FAAH, IQSEC1, TPPP3, SYCP2, NTRK1, PTGDR, AQP1, SUSD3, DSG2, MORC4, FAM110B, TOP1MT, IRF4, CD7, UGGT2, RASGRF2, MAOA, PRAM1, NUP62CL, BGN, ZNF41, ALPK3, UBASH3A, FAM169A, RIBC2, ZNF695, ALDH3B1, LMTK1, DOCK1, SLITRK4, DDIT4L, CYYR1, ZNF717, HSPB6, RAB39B, HOXA11, ZNF528, RANBP17, SLC6A19, ZNF718, DNASE1L1, OPLAH, COL1A1, KCNA3, GPRASP1, ZNF667, MAPK15, SLFN13, FAM110A, ARHGEF10, SORCS1, MAL, TMEM181, PTPRN2, PMM1, COL24A1, CDH1, SLC46A2, SAT1, SNX9, PTGES, GAL, HBM, ZNF135, TTC39A, RTEL1, SH3BP2, RBP7, ARL10, SLC26A11, CSPG4, COL4A1, RBM3, NAP1L3, TCEA3, LRRC2, EFEMP2, DPM2, B3GNT7, BIN2, SLC37A3, ENO2, TSSK3, PIGA, CES4A, HSF5, BRME1, REC8, CRIP1, CASK, BEX4, PTGS1, KLHL17, HOXA5, EIF4E3, MAPK8IP1, NHERF2, ERCC6L, IFFO1, EPB41L4A, DIRAS1, CNKSR1, NID1, BEX2, PRKCZ, HSPA4L, PHYHD1, CACNA2D2, AMN, SLC22A16, H1-0, ECE1, VWA2, IQSEC2, PTK6, PLCH2, NECAB1, EID3, CAPG, ABCA3, PDE4A, PTH2R, FAM20C, ARSD, TMEM204, FN3K, SH3BP4, CA4, NHLRC1, CCND3, WWC3, SLC47A1, ALS2CL, CDC50B, EPB41L3, NIBAN3, PDZD4, ZNF185, LOXL1, RELN, HOXA4, PHKA1, KCNH3, MYEF2, KCNK10, CLEC9A, VAMP5, ELMO3, IRF8, LGALS1, GLT1D1, MAD2L2, MAFA, CCDC85C, RUNX3, FSTL1, MACF1, TFAP2E, ARSI, UBXN10, HPRT1, COL4A2, TACSTD2, CA3, ENOSF1, MAGOH, KCNH2, NPTX2, DGAT2, RTKN, ST14, LGR6, FAT1, VENTX, TPM2, PTGR1, KRT17, OBSCN, SCUBE1, APC2, ROBO3, RUFY1, GPM6B, ZNF90, HLA-DPA1, EPS8L2, TNS3, RP2, KDR, RPSA2, CLDN23, FAM114A1, PLXNA3, STMN1, PRKCH, SAP25, SLC44A2, OTOF, TMEM187

Column: BNEO_NEO-2025-000734-mmc6.xlsx-ST5f_Cohort_II_DEG_overlap_DMG-SRC
Genes (275): CLEC14A, CHRDL1, SPAG16, PDK4, PEG3, SACK1D, FGF10, ANKRD9, CDCP1, MATK, FSTL1, CELSR1, BEX2, FAM20C, MANEAL, ST6GALNAC4, CACNA2D3, FZD6, SATB2, PKIA, S1PR3, TMEM150B, EGR2, CBX7, GLB1L2, CARNS1, KCNC3, ZNF544, PTPN18, PADI2, EZR, UBE2C, EIF4E3, NEFH, PANX2, CAMK1, DEF8, COL6A5, LILRB4, STEAP4, RPP25, MFSD2A, ASAP1, CA3, RYR1, IGSF9B, ME1, VSTM4, COL5A1, ZNF154, QNG1, SPA17, UGT3A2, ALS2CL, ATP10A, STAC, PTGER3, DAPK1, NRIP3, JAM3, CDH1, HTATIP2, MAP7D2, MTX3, SDC3, PODXL2, MAPK15, TIAM1, ADAMTS1, CPAMD8, MFSD2B, GPR173, HMGB3, NHSL2, POLE2, ECE1, QPCT, TNFAIP8, TNFRSF18, FN3K, ST6GAL2, CDK20, SEL1L3, CXCL12, ASCL2, CASK, GAPDHS, NHLRC1, ARHGAP22, THBS4, OBSCN, GIMAP8, XK, FOXO3, NID1, KLF8, SYBU, SLC6A19, VENTX, GLT1D1, SCUBE1, KCNA3, ZSCAN18, CR1L, MEST, DNAJB14, ST14, MAFB, MYEF2, PAPLN, ARL10, IGSF3, BAG3, B3GNT7, CD4, IL15, PLA2G7, DNASE2, CLCN4, SFMBT1, HLA-DMB, SPTB, PNPLA1, TUSC1, IL13RA1, ONECUT2, MCOLN2, WDR86, SLC22A23, ZNF667, MEI1, ERG, ZNF449, CAMK2D, BCR, PRTFDC1, EPOR, ADAM11, ZNF662, SGK1, SLC9A7, FMNL3, S100A10, ZNF300, ABCD1, TERT, PLEKHG4, ZFP3, TTC12, ABCB4, ANK1, MRAS, ZNF418, GPM6B, MLXIPL, SECTM1, TRIP6, TBXA2R, FAM114A1, FAM110B, SLC46A2, LY6E, CNKSR2, SLC7A5, FSIP2, GYG2, ABCB6, SLC35B3, CES4A, SLC2A6, MAP7, CTSA, PRKCH, CNN3, DUSP8, MORC4, AQP1, PRSS21, ELANE, HOXA6, FEZ1, ACSL6, COL8A2, HSF5, NUP210, SNX9, DSG2, BTG3, MARCKSL1, UBXN10, ZNF354C, COBL, C3orf62, PMM1, ACRBP, SGPP2, SLC44A2, SPON2, CDKN2B, SLC26A8, PRLR, AFAP1L2, RANBP17, TSPYL5, ACHE, UPB1, CCDC50, FSTL3, SGCB, G0S2, ZNF502, SCML1, PRTN3, CPNE7, SERPINB9, CTSH, LGALS1, TNFRSF8, BEX4, RAB11FIP5, PLAAT3, ICA1, RIN2, PIK3R5, HOOK1, AASS, EPB41L3, MMP25, HLA-DPA1, IL2RA, TPPP3, TDRD9, H2AC25, ZNF90, IQSEC1, ZNF597, NECAB1, DGAT2, NLGN3, RENBP, ZNF287, SLC6A8, FUCA1, ZNF135, IRF8, CAV2, RNF175, ARHGEF3, BOLA1, ACYP1, SORCS2, SLC38A1, AZU1, IFITM10, TGFBI, KRT18, PHYHD1, ROBO3, P2RY2, TMEM63C, TMEM176B, CAPG, TRANK1, PRDX2, SCML2, DOCK1, SPINT1, ADCY4, LTBP3, HBM, POU2AF1, PEAR1, REC8, CADM1, NPTX2
